Paper: PMC8479788 (part 4 of 4)
Gene lists read by software from the paper's tables and supplementary files (Rummagene). Names were converted to human gene symbols, whatever the organism studied; row order is not kept.

Column: mmc4.xlsx-Sheet1-Source
Caption: the master regulators was established by manual curation of literature and publicly available databases (**Table S3**)  Table S3. Literature curation to identify TF regulatory network, related to STAR Methods (identification of master regulator network)The columns contain source node, target node, type of interaction (1- activation, 2- inhibition) and the corresponding r
Genes (15): AHR, ETV5, FOS, JUN, KLF4, MAFB, MITF, NFIC, NR2F1, NR3C1, SMAD3, SMAD4, STAT5A, TBX3, TFE3

Column: mmc4.xlsx-Sheet1-Target
Genes (17): AHR, ETV5, FOS, FOXF1, JUN, KLF4, MAFB, MITF, NFIC, NR2F1, NR3C1, SMAD3, SMAD4, STAT5A, TBX3, TFAP2A, TFE3

Column: mmc3.xlsx-Sheet1-AHR
Caption: those TFs identified by both analyses (ARACNE and EnrichR) were considered as master regulators (**Table S2**)  Table S2. List of master regulators, related to STAR Methods (identification of master regulator network)
Genes (28): BMAL2, ETV5, FLI1, FOS, FOXC2, FOXF1, GLIS3, HIC1, JUN, KLF4, MAFB, MITF, NCOA2, NFIC, NR2F1, NR3C1, OSR1, SMAD3, SMAD4, STAT5A, TBX3, TFAP2A, TFE3, ZBTB1, ZBTB10, ZNF24, ZNF697, ZNF706
